Paper: PMC11893487
Source: Rummagene, which extracts columns of genes from supplementary tables. Genes are given as human symbols even where the study used another organism, and not in the table's order.

Column: bt-33-2-297.nxml-Table_1-Core_target
Genes (7): AKT1, EGFR, IGF1R, KDR, MET, PIK3CG, PIK3R1
